Paper: PMC11456303
Gene lists read by software from the paper's tables and supplementary files (Rummagene). Names were converted to human gene symbols, whatever the organism studied; row order is not kept.

Column: jpr-17-3197.nxml-Table_1-Intervention
Genes (5): ACE, ASAH1, C4B, MOXD1, TEAD1
